Paper: PMC10287689 (part 2 of 2)
Source: Rummagene, which extracts columns of genes from supplementary tables. Genes are given as human symbols even where the study used another organism, and not in the table's order.

Column: 41598_2023_36863_MOESM2_ESM.xls-Supplementary_Table_3-Unnamed_2
Caption: confirmed with no discernible nuclei or other cellular components after H&E staining (Suppl. Fig. **S1**)  Supplementary Tables
Genes (9): ARHGEF12, CIMIP1, DTX4, IRF2BP2, MAT2A, ODF2L, RBM47, SLC27A2, SRSF7

Column: 41598_2023_36863_MOESM2_ESM.xls-Supplementary_Table_3-Unnamed_4
Caption: confirmed with no discernible nuclei or other cellular components after H&E staining (Suppl. Fig. **S1**)  Supplementary Tables
Genes (25): ABHD2, CALM3, CCND1, CLMN, EIF3C, EIF3CL, FANK1, LRRC46, MKRN1, MVP, PPIL6, PPP4R3B, RAB11B, RAB1B, RBM23, RSPH4A, SEC61A1, SEMA3C, SET, SUN1, TAPBP, TRAK1, TRIOBP, UBE2H, ZMYND10

Column: 41598_2023_36863_MOESM2_ESM.xls-Supplementary_Table_3-Unnamed_6
Caption: confirmed with no discernible nuclei or other cellular components after H&E staining (Suppl. Fig. **S1**)  Supplementary Tables
Genes (709): ABHD5, ABI1, ACKR3, ACSL1, ACSL3, ACTB, ACTR3, ADAM10, ADAM9, ADAR, ADD3, ADGRG1, ADH5, ADH7, ADIRF, AIDA, AKAP14, AKR1C2, AKR1C3, ALDH1A3, ALDH3A2, ALDOA, AMZ2, ANP32A, ANP32B, ANXA2, ANXA8, AP2S1, APEX1, ARF4, ARF6, ARFGAP3, ARHGDIB, ARL1, ARL2BP, ARL6IP5, ARL8B, ARLN, ARPC1A, ARPC5, ARRDC3, ARRDC4, ASAH1, ASPH, ATOSA, ATP1B3, ATP2C1, ATP5F1C, ATP5F1E, ATP5MC3, ATP5ME, ATP5MF, ATP5MG, ATP5MJ, ATP5MK, ATP5PB, ATP5PD, ATP5PF, ATP5PO, ATP6AP2, ATP6V0B, ATP6V0E1, ATP6V1D, ATP6V1E1, ATP6V1F, ATP6V1G1, ATXN10, B4GALT4, B4GALT5, BECN1, BNIP3L, BRK1, BSCL2, BTF3, BUB3, BUD31, BZW1, C19orf33, C1QBP, C1orf116, C5orf15, C6orf62, CAB39, CAND1, CAP1, CAPZA1, CAPZA2, CASP4, CAST, CAV1, CAV2, CBX3, CCDC3, CCDC6, CCNG1, CCPG1, CCT2, CCT4, CCT6A, CCT8, CD151, CD44, CD46, CD9, CDC16, CDC50A, CDK2AP1, CDKN1A, CDV3, CERS6, CFAP300, CFH, CHCHD10, CHMP3, CHMP5, CHP1, CISD1, CKMT1A, CKMT1B, CLCA4, CLDN1, CMAS, CMPK1, CMTM6, CNIH1, CNN3, CNOT2, CNOT8, COMMD3, COMMD6, COPB1, COPB2, COPZ1, COX16, COX4I1, COX5A, COX5B, COX6B1, COX6C, COX7A2, COX7B, COXFA4, CPNE3, CRABP2, CS, CSE1L, CSNK1A1, CSNK2B, CSTA, CTBP2, CTDNEP1, CTDSPL, CTNND1, CTSB, CTSC, CTSH, CUL3, CXCL1, CXXC5, CYCS, DARS1, DBI, DCTN2, DDX1, DDX3X, DDX5, DECR1, DEK, DHRS7, DHX15, DLD, DLG1, DNAI7, DNAJB1, DNAJB6, DNAJC8, DNTTIP2, DPY30, DST, ECH1, ECHDC1, ECHS1, EEF1B2, EEF1D, EFCAB14, EFR3A, EI24, EIF2S2, EIF3E, EIF3F, EIF3H, EIF3K, EIF3M, EIF4A1, EIF6, ELL2, ELOVL5, EMC2, ERG28, ERMP1, ESD, ESRP1, ETF1, FAM107B, FAM3C, FAM81B, FDFT1, FDPS, FGFBP1, FIS1, FKBP1A, FNTA, FUCA1, FUT2, FZD6, G3BP1, G3BP2, GABARAPL2, GABRP, GALNT1, GARS1, GCLM, GDA, GDE1, GET1, GLB1, GLOD4, GLTP, GMDS, GNAQ, GNAS, GNG12, GNG5, GNPAT, GOLGA4, GOLPH3, GOLPH3L, GOT2, GPBP1, GPD1L, GPRC5A, GPX2, GPX3, GRAMD2B, GRSF1, GSPT1, GTF2A2, GUK1, H2AZ1, HADHB, HDAC2, HEBP2, HERPUD1, HEXB, HIF1A, HIGD1A, HIGD2A, HINT1, HMGA1, HMGN1, HNRNPA1, HNRNPA2B1, HNRNPA3, HNRNPC, HNRNPH2, HNRNPR, HSD17B4, HSPA9, HSPB1, HSPD1, HSPE1, HTATIP2, ID1, IDH1, IDH3A, IDI1, IFI16, IFITM3, IFNGR1, IGFBP3, IL1RN, ILF2, IMMT, IMPDH2, IQCK, ISCU, IST1, ITFG1, ITGA6, ITGAV, ITGB1, JAK1, JKAMP, JTB, KDELR2, KLK10, KPNA2, KRT13, KRT17, KRT23, KRT4, KRT6A, LAMP2, LAMTOR1, LAMTOR5, LAP3, LAPTM4B, LDHA, LGALS8, LIMA1, LITAF, LMBRD1, LOXL4, LRPPRC, LSM4, LTA4H, LXN, LY6D, LYPLA1, LYPLA2, M6PR, MAOA, MAP1LC3B, MAPK6, MAPRE1, MAT2B, MATR3, MBD2, MDH1, MDK, MET, METTL9, MFSD1, MGST1, MGST3, MICOS10, MIMS2, MLF1, MLF2, MMADHC, MNS1, MOB1A, MORN2, MPZL2, MRFAP1L1, MRPL51, MRPS21, MSMO1, MT1X, MT2A, MTCH2, MTDH, MTUS1, MYCBP, MYL12A, NAA20, NAA38, NAA50, NACA, NAMPT, NAP1L1, NCKAP1, NCSTN, NDFIP1, NDFIP2, NDRG1, NDUFA1, NDUFA11, NDUFA2, NDUFA6, NDUFA8, NDUFA9, NDUFAB1, NDUFB1, NDUFB11, NDUFB2, NDUFB3, NDUFB4, NDUFB5, NDUFB9, NDUFC2, NDUFS2, NDUFV2, NEDD8, NET1, NIPSNAP2, NME2, NME5, NOP10, NOP56, NPC2, NPM1, NSA2, NTN4, NUCLEOLIN, NUDT5, OAT, OCIAD1, OCIAD2, OLA1, OST4, OXA1L, PABPC1, PAFAH1B1, PAFAH1B2, PAM, PCNA, PCNP, PDCD4, PDCD6, PDHB, PDLIM5, PFDN5, PGAM1, PGD, PHB1, PHB2, PHLDA3, PIP, PLAAT4, PLEKHB2, PLK2, PLRG1, PLS3, PLSCR1, PNRC2, POLR2B, POLR2L, POMP, PON2, PPA1, PPCS, PPIA, PPP1CA, PPP1CC, PPP1R11, PPP1R2, PPP1R7, PPP2CA, PPP4R1, PPP6C, PRDX2, PRDX3, PRELID1, PRNP, PRPF40A, PRR13, PRXL2A, PSEN1, PSMA1, PSMA2, PSMA3, PSMA4, PSMA5, PSMA6, PSMB1, PSMB3, PSMB4, PSMB5, PSMB6, PSMB7, PSMC1, PSMD1, PSMD10, PSMD14, PSMD6, PSME1, PSME2, PSME3, PTBP3, PTMS, PTP4A2, QARS1, RAB10, RAB14, RAB18, RAB1A, RAB25, RAB2A, RAB5IF, RAB6A, RAB7A, RABGAP1L, RABGGTB, RACK1, RAD21, RAI14, RAN, RANBP2, RAP1B, RARRES1, RARS1, RB1CC1, RBM39, RBM4, RBPMS, RCC2, RCN2, RDH10, REEP3, REEP5, RHEB, RHOC, RND3, RNF103, RNF11, RNF141, RNF181, RNF7, ROMO1, RPL10, RPL13A, RPL17, RPL17-C18orf32, RPL19, RPL22, RPL23A, RPL26, RPL36AL, RPL9, RPLP0, RPS10, RPS15, RPS15A, RPS2, RPS20, RPS24, RPS27L, RPS3, RPS3A, RPS7, RRAGD, RSL24D1, RSRC2, RTN3, RTN4, RTRAF, S100A10, S100A14, S100A16, S100A2, S100A8, S100A9, SAA2, SAMM50, SAR1B, SCARB2, SCD, SCEL, SCOC, SCP2, SDC1, SDCBP, SDHA, SDHB, SDHD, SEC11A, SEC61B, SEC61G, SELENBP1, SELENOF, SELENOH, SELENOP, SELENOT, SEPTIN7, SERINC3, SERPINB13, SERPINB2, SERPINB5, SERPINB6, SESN3, SF3B5, SFN, SGK1, SGPP2, SH3BGRL3, SH3GLB1, SHC1, SIX1, SKIC3, SLC15A2, SLC25A3, SLC25A39, SLC25A4, SLC38A1, SLC38A2, SLIRP, SLK, SMS, SNRPD2, SNRPG, SNU13, SNX3, SNX6, SOX4, SPATS2L, SPCS1, SPG21, SPINK5, SPON2, SPRR1B, SQOR, SRSF1, SRSF10, SRSF2, SRSF9, SSB, SSBP1, SSR1, STARD7, STAT1, STK17A, STK24, STOML2, STRAP, SUB1, SUCLG1, SUMO1, SYPL1, SYTL2, TARDBP, TAX1BP3, TBL1XR1, TC2N, TCN1, TCTN1, TFG, TGFBR2, TIMM23, TIMP1, TM4SF1, TMA7, TMBIM4, TMCO1, TMED7, TMEM106B, TMEM14C, TMEM167A, TMEM205, TMEM219, TMEM230, TMEM258, TMEM45B, TMEM50A, TMEM87A, TNFSF10, TOMM20, TOMM6, TOMM7, TOP2B, TPD52, TPGS2, TPM3, TPM4, TPP1, TRAM1, TRIM2, TRIM22, TRIP6, TRMT112, TSTD1, TUBB, TVP23B, TWF1, TXN, TXNDC12, TXNDC17, TXNL1, TXNRD1, UBA3, UBA52, UBE2B, UBE2E1, UBE2N, UGCG, UGP2, UPK1B, UQCR10, UQCR11, UQCRB, UQCRC2, UQCRFS1, UQCRH, UQCRQ, VAMP3, VDAC1, VDAC2, VDAC3, VMP1, VPS13D, VPS25, VTCN1, WDR26, WDR83OS, WWTR1, XPO1, YME1L1, YPEL5, YTHDF2, YWHAG, ZBBX, ZBED5, ZC3H11A, ZC3H15, ZFAND6, ZMPSTE24, ZNF207, ZNF638, ZNF706

Column: 41598_2023_36863_MOESM2_ESM.xls-Supplementary_Table_3-Unnamed_8
Caption: confirmed with no discernible nuclei or other cellular components after H&E staining (Suppl. Fig. **S1**)  Supplementary Tables
Genes (940): ABCA13, ABCA2, ABCA7, ABCC5, ABO, ABR, ACIN1, ACSS1, ACTN1, ACTR1B, ACVR1B, ADGRE5, ADH1C, ADPRS, AGAP3, AGBL2, AGPAT3, AGRN, AHSA1, AK1, AK7, AKAP13, AKNA, AKT2, ALDH2, ALKBH5, AMY1C, ANAPC5, ANK3, ANKMY1, ANKRD11, ANKRD54, ANKRD65, ANKZF1, ANXA5, AP1B1, AP2A1, AP3D1, APPL2, AQP5, ARAP1, ARFGEF3, ARFIP2, ARHGAP18, ARHGAP32, ARHGAP39, ARHGDIA, ARHGEF28, ARID1A, ARMH1, ARSD, ATF6B, ATN1, ATP13A1, ATP2A3, ATP2B4, ATP2C2, ATP6AP1, ATP6V0D1, ATP9A, ATXN7L3B, AUTS2, B3GNT7, B4GALNT3, B4GALT1, B9D1, BAIAP2, BAIAP2L1, BAIAP3, BAZ2A, BCAM, BCAS1, BCL6, BCL9L, BCR, BEST4, BICDL2, BLTP2, BPTF, BTBD2, C10orf95, C11orf16, C16orf89, C1orf87, C20orf96, C21orf58, C22orf15, C2CD2L, C2orf81, C4B, C6orf118, C6orf132, CABIN1, CALCOCO1, CAMK1D, CAPN1, CAPN5, CASC3, CASZ1, CATIP, CC2D2A, CCAR2, CCDC157, CCDC180, CCDC187, CCDC190, CCDC191, CCDC24, CCDC33, CCDC40, CCDC57, CCDC69, CCDC74B, CCDC78, CCDC80, CCDC88C, CCNL2, CCNO, CCP110, CD164L2, CD4, CD82, CDC37, CDC42BPB, CDC42BPG, CDC50B, CDHR3, CDHR4, CEBPB, CELF1, CELSR1, CEP126, CEP170B, CEP250, CERS4, CES1, CES2, CES4A, CFAP100, CFAP119, CFAP157, CFAP221, CFAP251, CFAP263, CFAP410, CFAP44, CFAP45, CFAP46, CFAP52, CFAP53, CFAP57, CFAP65, CFAP70, CFAP73, CFAP74, CFAP77, CFAP91, CFLAR, CGN, CHD2, CHD3, CHST6, CIBAR2, CIMAP1B, CIMIP2B, CIMIP5, CIRBP, CKB, CLBA1, CLCA2, CLDN3, CLIP1, CLPTM1, CLPTM1L, CLSTN1, CLUH, CMIP, CMTM4, CNOT12, COBL, COPE, COPG1, COQ4, CORO1B, CPSF1, CRACDL, CRACR2B, CREBBP, CRIP1, CRIP2, CROCC, CROCC2, CRY2, CSNK1D, CSNK1E, CSNK1G2, CTBP1, CTDSP2, CTSZ, CTXN1, CUEDC1, CX3CL1, CYB561, CYB561A3, CYB5D1, CYB5R1, CYB5R3, CYFIP1, CYP2F1, CYTH1, CYTH2, DAZAP1, DCAF8, DCDC2B, DDOST, DDX23, DDX24, DDX3Y, DDX42, DEGS2, DENND6B, DHX30, DHX9, DIDO1, DLEC1, DLG5, DNAAF1, DNAAF11, DNAAF3, DNAAF8, DNAH1, DNAH10, DNAH11, DNAH12, DNAH2, DNAH3, DNAH5, DNAH6, DNAH7, DNAH9, DNAI2, DNAJB13, DNAJB2, DNAJC5, DNAL1, DNM2, DPP7, DRC12, DRC3, DRC4, DRC5, DRC7, DRC9, DTHD1, DTX3, DUOX1, DUSP1, DYNC1LI2, DYNC2H1, DYNC2I1, DYNC2I2, DYNLL2, DYNLT4, DZIP1L, DZIP3, ECE1, ECHDC2, ECRG4, ECT2L, EEF2K, EEIG1, EFCAB12, EGFR, EGR1, EHBP1L1, EIF2AK1, EIF3B, EIF3G, ELAPOR1, EMC10, ENKD1, ENOSF1, EP300, EP400, EPB41L1, EPB41L4B, EPN1, EPPK1, EPS8L1, ERBB2, ERBB3, ERGIC1, ERICH3, ERN2, ERP29, ESPN, ESRP2, ESYT2, EVL, FABP6, FAM174A, FAM227A, FAM53B, FARP1, FASN, FBRS, FBXW5, FCGBP, FGFR3, FHAD1, FKBP4, FKBP8, FLII, FLOT1, FLOT2, FOCAD, FOS, FOXJ1, FRMPD2, FSTL1, FTO, FUS, FUZ, GAK, GALNS, GALNT6, GANAB, GAS2L2, GAS7, GCC2, GCN1, GDI1, GFPT1, GGA1, GGA2, GIGYF1, GIPR, GLB1L2, GLG1, GLIPR2, GLYR1, GNA11, GNAI2, GNB2, GNS, GOLGA2, GOLGA8A, GOLGA8B, GOLM1, GOLM2, GPC1, GPI, GPR107, GPR162, GRHL2, GRIN3B, GRINA, GRK2, GTF2F1, GTF2I, GTF3C1, GTPBP1, H1-0, H1-10, H6PD, HBA1, HBA2, HBB, HECTD1, HECTD4, HERC2, HIP1R, HIPK1, HK1, HLA-DPA1, HLA-DPB1, HLA-DRB1, HMGXB3, HNRNPA0, HNRNPH3, HNRNPL, HNRNPUL1, HOATZ, HSPA1A, HSPA1B, HSPBP1, HSPG2, HTT, HUWE1, HYDIN, HYOU1, IFT140, IFT172, IFT22, IFT27, IFT38, IFT46, IFT54, IGF1R, IGF2R, IGFBP5, IL5RA, ILF3, INO80E, INPPL1, INSR, INTS1, INTS3, INTU, IQCE, IQSEC1, IRF9, IRX3, ITGA2, ITGA3, ITGB4, ITGB5, ITPR3, IVNS1ABP, JUNB, KANTR, KATNB1, KATNIP, KCTD12, KDM2A, KDM3B, KDM5C, KHDRBS1, KHSRP, KIAA0319L, KIAA0513, KIAA1671, KIAA2012, KIF13B, KIF19, KIF1C, KIF21A, KLHL6, KMT2A, KMT2D, KNDC1, KPNB1, KREMEN1, LAMA5, LAMB2, LAMB3, LAMP1, LARP1, LDLR, LDLRAD1, LENG8, LIMK2, LLGL2, LMAN2, LMO7, LONP1, LONP2, LRBA, LRIG1, LRP1, LRP10, LRP5, LRPAP1, LRRC10B, LRRC23, LRRC4, LRRC43, LRRC45, LRRC56, LRRC71, LRRC74B, LRRIQ1, LRRK1, LRWD1, LTBP3, LYZ, MACF1, MAGED1, MAGED2, MAN1B1, MAP1A, MAP4, MAP6, MAPK15, MAPK8IP1, MAPK8IP3, MAPRE3, MARCHF6, MAU2, MAVS, MAZ, MBTPS1, MDH1B, MDN1, MED15, MED24, MED25, METRN, MFSD6, MGAT5, MGLL, MICAL3, MID1IP1, MIDN, MINK1, MLEC, MLLT6, MLPH, MLXIP, MORN1, MORN3, MORN5, MPRIP, MSI2, MSLN, MT-ND6, MTCH1, MTMR3, MTSS2, MUC15, MUC4, MUC5AC, MUC5B, MXD4, MYH14, MYH9, MYO15B, MYO1D, MYO1E, MYO5B, MYO5C, MZF1, NANS, NAP1L4, NAT14, NBEA, NBEAL2, NBL1, NCBP3, NCOR1, NCOR2, NDUFV1, NEIL1, NEK10, NEK11, NEK5, NEK9, NFE2L1, NFIC, NFIX, NFX1, NHERF2, NIBAN2, NISCH, NKTR, NOP53, NPLOC4, NRP2, NSD3, NSUN7, NTN1, NUCB1, NUCKS1, NUMA1, NWD1, NXF1, ODAD1, ODAD2, ODAD3, ODAD4, OGA, OGDH, OGT, ORAI2, OSBPL3, OSBPL6, OSCP1, OXTR, P4HA2, P4HTM, PABPN1, PACS1, PACS2, PACSIN2, PAF1, PAK4, PARP10, PARVA, PASK, PBXIP1, PCDH1, PDIA3, PDIA4, PDLIM4, PDPK1, PDXDC1, PDXK, PER2, PEX6, PFKL, PFKP, PIAS3, PIGQ, PITPNA, PITPNM1, PKD1, PKIG, PKN1, PLD3, PLEC, PLEKHA5, PLEKHA7, PLEKHB1, PLPPR3, PLXNA1, PLXNA2, PLXNB1, PNISR, PNMA1, PNPLA2, POFUT2, POGZ, POLDIP3, POLR2A, POLR2I, POR, POU2AF1, PPL, PPM1G, PPP1R15A, PPP1R16A, PPP6R1, PRKCD, PRKCSH, PRKDC, PRODH, PROS1, PRPF6, PRR29, PRRC2A, PRRC2B, PRRC2C, PRSS12, PSMD4, PSMD8, PTOV1, PTPN3, PTPRF, PTPRN2, PTPRT, PTPRU, PXN, PYCR2, PYGB, PZP, QSOX1, RAB11FIP4, RAB36, RABL2A, RABL2B, RABL6, RAF1, RALGAPA2, RALGDS, RAPGEF1, RBM25, RBM5, RBM6, RCAN3, REC8, REPIN1, RER1, RERE, RFX2, RFX3, RGL2, RGS12, RHBDD2, RHOB, RHPN1, RHPN2, RIPK4, RNF130, RNF187, RNF213, RNF40, RP1, RPL7L1, RRAD, RRBP1, RSPH10B, RSPH3, RSPH9, RSRP1, RUNX1, RXRA, SACK1E, SACK1H, SAFB, SAFB2, SAMD4B, SAMHD1, SATB1, SAXO4, SBF1, SCAF1, SCAMP2, SCAMP4, SCAP, SCNN1B, SCRN1, SDF4, SDK1, SEC14L1, SEC16A, SEC24C, SECISBP2L, SEL1L3, SEMA4B, SERPINB11, SF1, SF3A1, SF3B2, SF3B3, SFTPB, SFXN3, SGPL1, SGSM2, SGSM3, SH2B1, SH3GLB2, SHROOM3, SLC12A7, SLC16A5, SLC1A5, SLC20A2, SLC22A23, SLC22A4, SLC23A1, SLC25A29, SLC31A1, SLC35E2B, SLC38A10, SLC39A7, SLC44A2, SLC4A11, SLC4A8, SLC6A6, SLC7A2, SLFN13, SLTM, SMAD2, SMARCC2, SMG1, SMPD3, SMYD2, SNED1, SNRNP200, SNRNP70, SOD2, SORBS3, SORL1, SORT1, SPACA9, SPAG17, SPAG8, SPATA13, SPEF1, SPEF2, SPEN, SPG11, SPIRE2, SPPL2B, SPRYD3, SPTBN2, SPTLC2, SQLE, SRCAP, SRCIN1, SREBF2, SREK1, SRGAP3, SRRM2, SRRT, SRSF11, SRSF5, SS18, SSBP3, SSBP4, SSRP1, SSU72, ST14, ST6GAL1, ST6GALNAC1, ST6GALNAC2, STARD10, STAT6, STEAP3, STIM2, STING1, STIP1, STK33, STK36, STOML3, STRBP, STT3A, STX16, SUGP2, SUPT5H, SUPT6H, SYMPK, SYNE1, SYNE2, SYNGAP1, SYNGR2, SYTL1, SYTL3, SZT2, TAF15, TBC1D8, TBC1D9B, TCF25, TCIRG1, TCTN2, TEAD1, TEKT2, TEKT4, TFF3, TGM2, THRAP3, TIPE1, TJP3, TKT, TLN1, TM9SF1, TMC4, TMED4, TMED9, TMEM120B, TMEM131, TMEM190, TMEM231, TMEM259, TMEM63A, TMEM67, TMEM94, TMPRSS3, TNFAIP2, TNFRSF19, TNFRSF21, TNPO2, TNRC18, TNS1, TOB2, TOGARAM2, TP53BP1, TP53I11, TPPP, TPRG1L, TRAF4, TRAF7, TRAP1, TRIM28, TRIM41, TRIM56, TRIM8, TRRAP, TSPAN15, TSPAN19, TSPOAP1, TSPYL1, TTC16, TTC21A, TTLL10, TTLL3, TTLL9, TUBA4B, TUBGCP2, TUBGCP6, TYK2, TYMP, U2AF2, UBAC1, UBAP2L, UBR4, UBTF, UBXN11, UBXN6, UNC119B, UNC13B, UNC93B1, UPF1, USP11, USP19, USP22, USP43, USP54, UTRN, VEZF1, VILL, VIM, VPS13C, VPS51, VSTM2L, VWA3A, VWA3B, WBP2, WDR13, WDR19, WDR38, WDR45B, WDR54, WDR6, WDR90, WDTC1, WFS1, WHRN, WLS, WNK1, WNK2, WNT9A, WSB1, WWP2, YLPM1, YWHAH, ZBTB4, ZBTB7A, ZC3H7B, ZDHHC1, ZKSCAN1, ZMIZ2, ZNF106, ZNF273, ZNF395, ZNF440, ZNF473, ZNF609, ZNF664, ZNFX1, ZSCAN18

Column: 41598_2023_36863_MOESM2_ESM.xls-Supplementary_Table_3-Unnamed_10
Caption: confirmed with no discernible nuclei or other cellular components after H&E staining (Suppl. Fig. **S1**)  Supplementary Tables
Genes (33): ABCD3, B3GNT5, BAG3, CACUL1, CD47, CEACAM5, CHMP1B, CLDN12, COP1, COPS5, COX7A2L, DYNLT3, EPRS1, ETFA, GNG10, GPNMB, HSPA4, KLHDC2, LEO1, LGALS7, LYN, METAP2, MICU2, MYO1B, OS9, PMPCB, PSMC2, RBBP4, SMARCA5, TIA1, TMX2, URI1, USP9X

Column: 41598_2023_36863_MOESM2_ESM.xls-Supplementary_Table_3-Unnamed_12
Caption: confirmed with no discernible nuclei or other cellular components after H&E staining (Suppl. Fig. **S1**)  Supplementary Tables
Genes (43): API5, ARL3, ARPP19, BCL2L1, CCDC74A, CDC42SE1, CDH3, CIAO2B, COPS8, CYP4X1, DCXR, DENR, EIF2S3, EMC3, EMC4, HACD3, HCAR2, IER3IP1, JPT1, MDM2, MRPL20, NDUFB10, NUDT21, PAIP2, PPP1R14B, PSMC5, PTPN2, REXO2, RNASEK, SAR1A, SARS1, SERPINA3, SLC25A24, SNX12, SPAG1, SPAG7, SRD5A3, SYNCRIP, TIMM8B, TP53INP2, TTC9, UFD1, WARS1

Column: 41598_2023_36863_MOESM2_ESM.xls-Supplementary_Table_4-Gene_Signature_for_Bronchial_Epithelial_Subtypes
Caption: confirmed with no discernible nuclei or other cellular components after H&E staining (Suppl. Fig. **S1**)  Supplementary Tables
Genes (95): AGR3, AKAP14, ANKRD66, ANKUB1, ARMC3, BBOF1, C11orf97, C21orf58, C22orf15, CABCOCO1, CC2D2A, CCDC17, CCDC170, CCDC190, CCDC39, CCDC74B, CCDC78, CD164L2, CDHR3, CFAP126, CFAP221, CFAP263, CFAP43, CFAP45, CFAP53, CFAP73, CFAP95, CIBAR2, CIMIP2B, CIMIP6, CLXN, CRIP1, DNAAF1, DNAH12, DNAH5, DNAI4, DNAI7, DNALI1, DRC1, DRC12, DRC3, DRC9, DTHD1, DYDC2, DYNLRB2, DYNLT4, DYNLT5, EFCAB10, ENKUR, ERICH3, FAM216B, FAM227A, FAM81B, FANK1, FHAD1, FOXJ1, HYDIN, KCNE1, LRRC10B, LRRC46, LRRIQ1, MAP1A, MAP3K19, MNS1, MORN5, MS4A8, MUC12, NPHP1, NWD1, PPIL6, RFX3, RIBC2, RRAD, RSPH4A, RSPH9, SAXO2, SPACA9, SPAG17, SPAG6, SPAG8, SPATA18, SPEF1, SPEF2, STK33, STOML3, TEKT1, TEKT2, TIPE1, TMEM231, UBXN10, VWA3B, WDR38, ZBBX, ZMYND10, ZNF487

Column: 41598_2023_36863_MOESM2_ESM.xls-Supplementary_Table_4-Unnamed_2
Caption: confirmed with no discernible nuclei or other cellular components after H&E staining (Suppl. Fig. **S1**)  Supplementary Tables
Genes (158): AGR2, ALCAM, ALDH1A1, ALOX15, ANPEP, AQP5, ARHGDIB, ASRGL1, ATP1A1, ATP1B1, ATP6V1G1, B2M, B4GALT5, BCAS1, BICDL2, BPIFA1, BPIFB1, C3, CAPN13, CCDC69, CCDC80, CD36, CD55, CD74, CDC42EP5, CEACAM6, CHL1, CHPT1, CLDN10, CLDN4, CLDN7, CLIC6, CLINT1, CP, CPD, CREB3L1, CSTB, CXCL1, CXCL17, CYB5A, CYBA, CYP2F1, CYP2J2, CYP4B1, DEFB1, DHRS9, DUSP23, ELF3, EPAS1, ERBB3, F3, FAM3D, FBP1, FUT2, GABRP, GCHFR, GCNT3, GLUL, GOLM1, GSN, GSTA1, H2AC6, H2BC12, HEBP2, HES4, HLA-A, HLA-B, HLA-DRA, HLA-DRB1, HPGD, IFITM2, IL1R1, KLK11, KRT18, KRT4, KRT7, LCN2, LGALS3, LMO4, LMTK3, LY6D, LY6E, LYNX1, LYPD2, MARCKSL1, MDK, MESP1, MGST1, MSMB, MUC1, MUC16, MUC4, MUC5AC, MUC5B, MYEOV, MYH14, NCOA4, NDRG2, NHERF2, NIBAN1, PDZK1IP1, PI3, PIGR, PLAAT4, PLEKHS1, PLPP2, PROM1, PRSS23, PSCA, RAB25, RAB37, RAMP1, RARRES1, RDH10, RHOV, RPS27L, S100A4, S100A9, S100P, SAT1, SCGB1A1, SCGB3A1, SCNN1A, SELENBP1, SERPINB3, SERPINF1, SGK1, SLC15A2, SLC40A1, SLC44A4, SLC6A14, SLPI, SMAGP, SOX2, SPRR3, ST6GAL1, ST6GALNAC1, STARD10, STEAP4, TACSTD2, TGM2, TM7SF2, TMC5, TMEM45A, TMEM45B, TNFSF10, TSPAN1, TSPAN13, TTC9, TXNIP, UPK1B, VAMP8, VMO1, VSIG2, VSTM2L, WFDC2, XBP1, ZG16B

Column: 41598_2023_36863_MOESM2_ESM.xls-Supplementary_Table_4-Unnamed_4
Caption: confirmed with no discernible nuclei or other cellular components after H&E staining (Suppl. Fig. **S1**)  Supplementary Tables
Genes (170): ACAT2, ACTB, ACTG1, AHNAK2, AKR1B10, AKR1C3, ANKH, ANXA2, ARPC1B, ARPC2, ATP1B3, AVPI1, BSG, BTF3, C1QTNF12, CALD1, CAPG, CAV1, CAVIN1, CAVIN3, CCDC3, CCND2, CD109, CD44, CD9, CLCA2, CLDN1, CLMB, COL17A1, COL7A1, CSRP2, CTNNAL1, CTSH, CTSV, CXCL14, CYC1, DST, EBP, EFEMP1, EIF4A1, EMP3, ENO1, FAM3C, FBXO32, FDPS, FERMT1, FEZ1, FGFBP1, FHL2, FLNA, FSCN1, FYB1, GJA1, GJB2, GPNMB, GPX3, GSTO1, HACD1, HINT1, HMGB1, HNRNPA2B1, HOMER3, HSP90AB1, HSP90B1, IFITM3, IGFBP2, IGFBP6, IGFBP7, IKBIP, ITGA3, ITGA6, ITGB1, ITGB4, ITGB6, KRT14, KRT17, KRT5, KRT6A, LAMA3, LAMB3, LAMC2, LDHA, LDHB, LGALS1, LGALS7, LMNA, MESD, MFGE8, MMP28, MRC2, MT2A, MYL9, NPC2, NSG1, NUCLEOLIN, OCIAD2, PDIA3, PDIA6, PDLIM1, PDLIM4, PDLIM7, PDPN, PFN1, PGAM1, PHLDA1, PKM, PLP2, PPIA, PPIB, PRDX1, PRDX4, PRMT1, PRXL2A, PSMB1, PSMC3, PTMA, PTTG1, PYCARD, RAC2, RAET1G, RAN, RBBP8, RBP1, RHOD, RPLP1, S100A10, S100A2, SCD, SERPINB5, SERPINE2, SFN, SH3BGRL3, SHC1, SLC25A6, SLC3A2, SMC2, SMC4, SNCA, SNRPB, SPATS2L, SPCS2, SPOCK1, SRSF2, SRSF7, ST6GALNAC2, STMN1, TENM2, TIMP1, TIMP3, TINAGL1, TKT, TMED9, TMSB10, TMSB4X, TNFRSF12A, TPI1, TPM1, TREM2, TUBA1B, TUBA1C, TUBA4A, TUBB, TUBB4B, TUBB6, TXNDC17, UBA52, UQCRC1, VIM, WNT10A, YBX1
